Gene lists read by software from the paper's tables and supplementary files (Rummagene). Names were converted to human gene symbols, whatever the organism studied; row order is not kept.

Genes (24): APLNR, ATF7, BCAN, BMPR1A, CLU, CXXC5, FAM107A, FEZ1, GJA1, GNAO1, GPR37L1, KIF2A, LFNG, MAX, MLC1, NACC2, NEO1, NOTCH1, PHKG1, RBPJ, SCD5, TNC, TNR, WLS
Column: Table_1.xls-Table_1-Unnamed_1
Caption: coordinates of the sections shown in Figures 3D–F, 4D–K, 5, 6C–F are provided in **Supplementary Table S1**  Click here for additional data file

Genes (11): ATF7, CUX1, ETV3, JUN, NR4A3, POU3F3, RFX4, SMAD9, THRA, TUB, ZBED3
Column: Table_6.xlsx-Upregulated_TFs-Unnamed_1
Caption: to 18 protein families and 17 down-regulated transcription factors corresponding to 8 protein families (**Supplementary Table S6**)  Click here for additional data file

Genes (6): BATF, EBF3, NR5A1, SOX17, TFAP2E, ZGLP1
Column: Table_6.xlsx-Don-regulated_TFs-Unnamed_1
Caption: to 18 protein families and 17 down-regulated transcription factors corresponding to 8 protein families (**Supplementary Table S6**)  Click here for additional data file

Genes (495): A2ML1, ABCD3, ABHD17B, ABHD4, ABL1, ABLIM3, ABTB2, ACOT6, ADCY8, ADD3, ADRA1A, AGPAT4, AJM1, AKAP19, ALPL, ANGPT1, ANKRD40, APLN, APLNR, ARHGAP31, ARHGEF18, ARHGEF40, ARL17A, ARSB, ASCL1, ATF7, ATL3, ATP1A4, ATP5MGL, ATXN1L, BBX, BCAN, BDNF, BLM, BMPR1A, BROX, C10orf62, C1QTNF9, C1QTNF9B, C2, C2orf76, C4A, C4B, C9orf43, CABP4, CACNG7, CALB2, CAPN10, CAPNS2, CARD14, CBLN3, CCDC80, CCR6, CD38, CD44, CDC42EP4, CDCA8, CDH13, CDH20, CDH4, CDHR1, CDKAL1, CECR2, CERS3, CHI3L1, CHI3L2, CHN2, CHST3, CHST8, CILK1, CIP2A, CLCN2, CLIP2, CLU, CNDP1, CNMD, CNTN1, COLGALT2, CORO1B, CORO1C, CPNE2, CRYBB2, CSF1, CSNK1D, CTDSP1, CUX1, CXXC5, CXorf38, CYB5R3, CYP26B1, DAB1, DAZAP2, DBF4B, DCAF8, DCLK2, DDR1, DENND5A, DEPP1, DESI1, DIP2A, DIPK1C, DIXDC1, DLG5, DLX2, DMAC2L, DNM2, DOCK1, DPP3, DRAXIN, DSCAML1, DUSP16, DUSP4, ECT2, EFCAB14, EFNB1, EHMT1, ELAVL3, ELAVL4, ELMO1, ELOVL2, ENTPD5, EPC1, EPHB2, EPS15, ETV3, EWSR1, FAM107A, FAM124A, FAM163B, FAM168A, FANCD2, FERMT2, FEZ1, FGFR2, FICD, FITM2, FKBP9, FLCN, FLNA, FLNC, FMO4, FNBP1, FOXRED2, FRMD5, FXYD3, FYCO1, FZD5, GAB2, GALC, GAN, GAREM1, GATM, GCFC2, GFAP, GIPR, GJA1, GNA11, GNA12, GNAI2, GNAO1, GPAT2, GPM6B, GPR161, GPR17, GPR173, GPR37L1, GPRC5B, GPSM1, GREB1, GRIK4, GRIN3A, GSTCD, H2BC18, HACD2, HFE, HGF, HHIPL1, HIP1, HMBOX1, HNMT, HNRNPUL1, HS3ST3A1, HSPA1L, HSPA2, ICOSLG, IFIT2, IGFBP5, IL4I1, IL4R, IL6ST, IL9, INPP1, INTS6, IP6K2, IQGAP1, ITGB1, ITGB8, ITPK1, JAKMIP3, JUN, KANK1, KCNE4, KCNJ10, KCNK17, KCNQ4, KCTD20, KCTD4, KDM4E, KEAP1, KIAA1755, KIF13A, KIF2A, KIRREL3, KLF11, KLF6, KLHL32, KREMEN1, KRT19, LARP6, LDLRAD3, LFNG, LGALS3, LIMK2, LIMS1, LINS1, LIX1, LIX1L, LRFN2, LRP6, LRRC55, LRRC8C, LZIC, MAGI1, MALT1, MAML2, MAML3, MAP6D1, MAP7D3, MAPRE2, MARCHF8, MASP1, MATN2, MAX, MCM5, MCM6, MDGA1, MEGF10, MEGF9, MEX3A, MEX3B, MEX3D, MLC1, MLN, MMD2, MMP28, MPDZ, MROH8, MSX2, MTCL2, MVB12B, MYH6, NACC2, NAV1, NBPF11, NCAM1, NCAN, NDST1, NECTIN1, NEK4, NEK6, NEO1, NES, NFASC, NFIC, NFIX, NLGN3, NOL4L, NPFFR1, NR4A3, NRBP2, NTM, NTN4, NUAK1, NUP214, NXNL2, ODF2, OGFRL1, OTUD7A, P2RX7, PAK4, PALLD, PAQR8, PATZ1, PBLD, PCDH15, PCDHA10, PCDHA12, PCDHA13, PCDHA3, PCDHA4, PCDHA6, PCDHGA1, PCDHGA10, PCDHGA11, PCDHGA12, PCDHGA2, PCDHGA3, PCDHGA4, PCDHGA5, PCDHGA6, PCDHGA7, PCDHGA8, PCDHGA9, PCDHGB1, PCDHGB2, PCDHGB3, PCDHGB4, PCDHGB5, PCDHGB6, PCDHGB7, PCDHGC3, PCDHGC4, PCSK6, PCYT1A, PCYT1B, PFKFB2, PGAP4, PGM2, PHACTR4, PHF12, PHF21B, PHKG1, PIAS4, PIK3IP1, PKP2, PLPP7, PML, PMP2, POFUT1, POFUT4, POLM, POLR2A, POU3F3, PPFIA1, PPFIBP1, PPL, PPM1K, PREX1, PROZ, PRPH, PRXL2C, PTTG1IP, PXDC1, PXK, QKI, RAB3IL1, RALGPS1, RBM34, RBPJ, RDX, RECQL5, REST, RFC3, RFTN2, RFX4, RGR, RHOBTB3, RHPN2, RNF182, RNF19A, RNLS, RPSA2, RRAGC, RRH, RRP8, RTN4RL2, RUFY2, SAMD14, SAMD4B, SCAMP2, SCARA3, SCD5, SCGN, SCNM1, SCP2, SCUBE2, SELENBP1, SEMA5A, SEMA6D, SEPTIN9, SERINC3, SERPINB6, SF1, SFRP4, SIRPB1, SIRPG, SLC10A7, SLC25A44, SLC25A48, SLC26A5, SLC35E2B, SLC38A10, SLC44A3, SLITRK1, SMAD9, SNX12, SNX19, SOX4, SP1, SP8, SP9, SPARC, SPATA6, SPECC1, SPG7, SPHKAP, SPRING1, SPTLC1, SRCIN1, SRPX, ST6GALNAC3, STARD3, STEAP3, STH, SYNE3, SYT17, TAB1, TAF13, TAF5L, TAS2R5, TCERG1L, TCF12, TCF4, TCOF1, TCP11L1, TCP11L2, TEX14, THEM4, THRA, TJP2, TLE2, TLN1, TLR3, TMEM41B, TMEM87A, TMPO, TMTC2, TNC, TNR, TP53I11, TPGS2, TRAF6, TRAFD1, TRIL, TRIM14, TRIM56, TRIOBP, TSLIG2, TSLIG3B, TSPAN11, TTLL1, TTLL11, TUB, TUBB6, TXNIP, ULK2, UNC5B, UTS2B, UVSSA, VANGL2, VWA5A, WASF2, WDFY2, WLS, WWTR1, XYLB, YES1, ZBED3, ZBTB16, ZBTB25, ZDHHC3, ZFP57, ZFP64, ZMIZ1, ZNF281, ZNF383, ZNF397, ZNF423, ZNF496, ZNF565, ZNF660, ZNF699, ZNF704, ZSCAN12, ZSCAN2
Column: Table_3.xlsx-SVZa-DE-UP_genes-Unnamed_2
Caption: genes and 738 transcripts (488 genes) were down regulated (SVZa-DE-DOWN genes) (Figure 1A and **Supplementary Table S3**)  Click here for additional data file

Genes (430): ABHD12B, ACTRT3, ADAMTS3, ADAMTS6, AGAP4, ALG13, ALOX5, ANK1, ANKRD2, ANKRD23, ANKRD34B, APRT, AQP8, ARL6IP4, ARPP19, ASIC3, ATF7IP2, ATP11C, ATP2A3, ATP5F1D, ATP5IF1, ATP5MC1, ATP5ME, ATP5MF, ATP5MG, ATP5MJ, ATP5MK, ATP5PD, ATP5PF, AURKAIP1, B3GAT3, BATF, BCL11A, BCL3, BEND6, BEX3, BICDL1, BLOC1S1, BOLA1, BOLA2, BOLA2B, BOLA3, BORA, BRICD5, BTNL3, C12orf57, C15orf61, C19orf73, C20orf204, C4orf33, C6orf136, CABP5, CALML4, CALML6, CAMK2N1, CATSPER3, CBR3, CC2D2B, CCDC175, CCDC178, CCDC28A, CCDC3, CCDC77, CCL25, CCL27, CCL28, CCND2, CD101, CD244, CD276, CD34, CD8A, CDH6, CDK10, CENPM, CENPO, CENPS-CORT, CEP72, CFAP410, CHCHD1, CHKA, CHRNA3, CHRNE, CKB, CKM, CLPS, CLVS1, CNTN4, COCH, COL15A1, COL4A4, COMMD1, COPS9, COQ10A, CORT, COX14, COX17, COX4I1, COX5B, COX6B1, COX6C, COX7A2, COX7B, COX7C, COX8A, CRIP3, CST6, CTAG1A, CTAG1B, CTRL, CUTA, CYBA, CYCS, CYGB, DDIT4L, DEFB136, DEGS2, DIO2, DMAC1, DNAH17, DPCD, DPM3, DPP7, DPYS, DTNBP1, DYRK4, EBP, ECSIT, EFNA4, EIF3K, ELOB, ELOVL4, ENTPD3, ENY2, EPOP, EQTN, ERMAP, ESAM, ESYT3, ETFB, ETNK2, FABP3, FAM110A, FAM53A, FAM89A, FCN3, FCRL6, FGF13, FGF14, FGR, FHOD1, FIMP1, FKBP2, FOCAD, FOXH1, FOXO1, FOXS1, FUOM, GAGE1, GAGE12F, GAGE12I, GAGE4, GAGE5, GAGE7, GCGR, GCH1, GFRA3, GIMAP6, GIPC2, GJA4, GLRX2, GNG3, GOLGA6C, GP1BB, GPR88, GUCY1A1, GUCY2C, H2AZ1, HAS3, HCAR2, HMCN1, HRAS, HYAL3, HYPK, IDI2, IGF1, IGFBP6, IGFLR1, IGSF10, IGSF5, IMMP1L, INPP5A, ITGA10, ITGB1BP1, ITGB1BP2, JPH1, KANK4, KAZALD1, KCNK2, KLK1, KLKB1, KPTN, KRTAP5-5, LAT, LCN1, LGALS14, LIMD2, LIN7B, LRRC32, LRRK2, LSMEM2, LUC7L, LY6G5C, MAPK11, MECOM, METTL23, MGAM, MICOS10, MICOS13, MLKL, MNDA, MPC2, MRPL11, MRPL12, MRPL14, MRPL20, MRPL23, MRPL27, MRPL41, MRPL54, MRPS18C, MS4A14, MS4A4A, MS4A6A, MS4A6E, MS4A8, MSLN, MTFP1, MUSTN1, MXRA7, NAA38, NDUFA1, NDUFA11, NDUFA12, NDUFA2, NDUFA3, NDUFA7, NDUFAB1, NDUFAF1, NDUFAF4, NDUFAF8, NDUFB1, NDUFB10, NDUFB2, NDUFB4, NDUFB5, NDUFB6, NDUFB7, NDUFS3, NDUFS5, NEXN, NME1-NME2, NME2, NME7, NOC4L, NOVA1, NPHP4, NPTN, NPY, NQO2, NRG1, NUDT14, NUDT22, ODAPH, OLR1, OR2H2, OVOL1, P2RY11, PAEP, PCP4, PCSK1, PDE6B, PDE6H, PDGFC, PDP1, PDZK1, PENK, PFDN6, PHKG2, PIGZ, PKHD1, PLA2R1, PLAC9, PLAUR, PLCD4, PMFBP1, PMVK, PNPLA5, POLR2J, POMC, PPM1J, PRDM2, PRKCB, PRSS55, PRSS8, PSCA, PSMB10, PSMG3, PSMG4, PTHLH, PTPN7, PTPRH, PTPRR, PTRHD1, RAB34, RABGAP1L, RARRES1, RBMS1, RBP4, RBPMS, RDH13, RDM1, RFLNB, RGS20, RGS9, RHCE, RIC8B, RIIAD1, RIPK1, ROMO1, RPAIN, RPL23, RPL23A, RPL31, RPL36A, RPS12, RPS16, RPS21, RPS27, RPS28, RS1, RTKN2, RTN2, RUMY1, RUMY4, RYR3, SAMSN1, SEC61G, SERP2, SFXN4, SHISAL2B, SLC19A3, SLC25A31, SLC38A8, SLC8A3, SLFNL1, SLIRP, SMOC2, SNAI3, SNF8, SNRPD2, SOCS2, SOD2, SORBS2, SOX17, SPATA2L, SPDYA, SPINK9, SPR, STARD5, STRC, SULT1A3, SULT1A4, SYTL3, TAC1, TAFA4, TAGLN3, TBC1D26, TBC1D7, TDRD5, TEK, TESC, TESPA1, TFAP2E, THOC7, TICRR, TMEM158, TMEM200B, TMEM82, TMPRSS9, TMSB10, TNFRSF10B, TNNC2, TNNI3, TNNT1, TOMM7, TPD52L1, TPM1, TPSG1, TRNP1, TRPM4, TSLIG3C, TSPAN13, TSPAN16, TSTD1, TUBG2, UBE2T, UBL5, UQCC2, UQCR11, UQCRB, UQCRH, UQCRQ, USHBP1, USP50, VSIG2, WDR5B, WDR83, WIF1, WNT16, XPA, ZFPM1, ZG16B, ZNF177, ZNF229, ZNF559, ZNF582, ZNF593, ZNHIT1, ZSCAN4
Column: Table_3.xlsx-SVZa-DE-DOWN_genes-Unnamed_2
Caption: genes and 738 transcripts (488 genes) were down regulated (SVZa-DE-DOWN genes) (Figure 1A and **Supplementary Table S3**)  Click here for additional data file

Genes (112): ABCD3, ABTB2, ACOT6, ADRA1A, ALPL, ANGPT1, APLNR, ASCL1, ATF7, BBX, BCAN, BMPR1A, C2, CALB2, CD38, CDH13, CHN2, CLU, CNTN1, CORO1B, CPNE2, CRYBB2, CUX1, CXXC5, DDR1, DIP2A, DLX2, DOCK1, EFNB1, ELAVL3, ELAVL4, ELMO1, ETV3, FAM107A, FEZ1, FITM2, FLCN, FLNC, FOXRED2, GALC, GFAP, GJA1, GNAO1, GPM6B, GPR17, GPR37L1, GPRC5B, GPSM1, GREB1, GSTCD, HACD2, HGF, HNMT, IGFBP5, IL6ST, ITGB8, JAKMIP3, KCNJ10, KIF2A, LDLRAD3, LFNG, LIX1, LRRC8C, MAML2, MAPRE2, MAX, MCM6, MLC1, MVB12B, NACC2, NAV1, NCAM1, NCAN, NDST1, NEK4, NEO1, NFASC, NLGN3, NRBP2, ODF2, PCYT1B, PFKFB2, PHACTR4, PHKG1, PMP2, POLR2A, POU3F3, PPL, PPM1K, RBM34, RBPJ, SCD5, SEPTIN9, SERPINB6, SLITRK1, SP8, SP9, SPARC, SPATA6, TCP11L2, THRA, TMEM87A, TNC, TNR, TXNIP, ULK2, WLS, ZBTB16, ZBTB25, ZFP64, ZNF704, ZSCAN12
Column: Table_7.xls-list-Table_S7_List_of_the_genes_in_the_monkey-niche_database
Caption: Original data are on “monkey-niche.org.” Expression of 150 genes, deposited in the “monkey-niche” database (**Supplementary Table S7**)  Click here for additional data file

Genes (34): AXIN1, BHLHE41, CD83, DCX, EMX2, ERBB2, ERBB4, FTO, GLI1, ICAM1, IFNGR1, LGR5, LRIG1, LRIG2, LRIG3, MET, NEUROG2, NOTCH1, NR2E1, OLIG2, OTOF, PAX6, PER3, PLPP3, PROX1, RXFP3, SOX2, TUBB3, VCAM1, VEGFA, VIM, WNT16, ZBTB20, ZEB1
Column: Table_7.xls-list-Unnamed_1
Caption: Original data are on “monkey-niche.org.” Expression of 150 genes, deposited in the “monkey-niche” database (**Supplementary Table S7**)  Click here for additional data file

Paper: PMC7744782
